Gene lists read by software from the paper's tables and supplementary files (Rummagene). Names were converted to human gene symbols, whatever the organism studied; row order is not kept.

Genes (6): GAL GRHL3 NPY TFF2 TH VIP
Column: 12031_2013_Article_7.nxml--Unnamed_0
Caption: %, respectively and a large percentage of them co-expressed CB (36.5 ± 3.9 and **2**)  Percentages of retrogradely labeled (FB+) cells in the porcine interior mesenteric ganglia in control (C) and axotomized (AXO) animalsCTHNPYSOMVIPNOSLENKSPVAChTGAL

Paper: PMC3739864
